Paper: PMC12891519 (part 2 of 2)
Source: Rummagene, which extracts columns of genes from supplementary tables. Genes are given as human symbols even where the study used another organism, and not in the table's order.

Column: 43856_2025_1362_MOESM4_ESM.xlsx-Cancer_Cachexia-ensembl_id; 43856_2025_1362_MOESM4_ESM.xlsx-Cancer_Cachexia-symbol
Genes (292): SOCS2 ABCG1 PATZ1 GRSF1 DNAJC15 FOXO1 FASN HTRA1 CLK4 OLFM1 GNL2 HMGB2 NAV3 ECSIT TRMT5 GSS KDELR3 RBM5 MAPRE3 S100A6 ZBTB16 DDAH1 RFC4 ZNF419 BTN3A1 ME2 HOMER1 POLR2K TPPP3 FBLN2 SACS CCNG2 TCTA HEPH PER2 RNF130 ACTL6A SLPI IL13RA1 CD14 DBN1 ZNF274 U2AF1 DNAJC28 CLIC1 LTBP3 AP3S1 NCS1 HSPB6 ADH1B CAMTA1 KDM6A IRS2 TEX10 COL14A1 CALD1 DNAJB5 MVP CES2 MAP3K5 KALRN OSBP LDLRAD4 MAN1B1 TFRC ICAM2 AMD1 FLRT3 KLHL24 TRAM1 KLF11 ANGPTL2 LYN ATRX KRAS HMGXB4 SUPT16H PHIP HCFC1R1 MOSPD2 ATXN1 TBC1D4 PRND FUBP1 ADA PARP2 SERPINB1 SIRT1 RAB31 PTPN13 IL6R NR1D1 ARID4B SART1 FMO2 TNFRSF10B RBM4B FABP3 RPS6KA5 SGPL1 DEPP1 C1S STAG2 KAZALD1 NID2 FOXO3 LYPLA1 SNAP23 HSF2 EPB41L2 HNRNPA3 GSN CLTCL1 SCD5 NPHP1 EXOC3 MRC1 EFCAB11 FGGY CDKN1B GADD45G CROCC JAK2 ABLIM1 DPT ATP1B4 PRKAR2A SMAD3 NAP1L1 PHTF2 PXDC1 H2BC5 WFS1 NKTR LSM5 BLMH ALAS1 MRPL42 ADI1 TGFBR3 MAFB FGFR1 STAG1 LRRC8D SCAPER ZNF16 MCL1 ING3 MXRA8 SSRP1 WIPI1 CACNG1 TBXA2R SSPN DMD RPS11 DECR1 ZNF211 CTTN MAPRE2 YPEL1 MIA2 SPART AFF1 RFTN1 POGLUT2 UCP2 SIVA1 HMGB1 RGS2 CPTP TFEB COL5A2 ATP2A1 EXOSC8 LILRB5 PRMT2 GCC2 RBM15 IBA57 NUP58 TIMP1 SUMO1 ECHDC3 LUM TSC22D2 TNXB VPS13A TRIM28 PPP4R3A MAOA NES PTPN3 FLAD1 RUFY3 RADX PDZD2 ALOX5AP APOO IFNGR1 ABCA5 ANKRA2 MYOZ2 GOLGA4 BLZF1 H1-2 TRIM8 TP63 GTF2H3 RPS21 ZSCAN18 RORC GORASP2 RBFOX1 CST3 GLUL PRDM10 TRMT112 GPD2 ARHGAP35 PPP1R14B FKBP9 CS HSPA2 PCNT ABCD1 CLTA PKIG MAT2A CKAP4 RRM1 FAM171A1 SP3 ZNF43 NIPSNAP3B DENND10 PGRMC2 BNIP3 HYAL1 ZNF134 GBP2 EIF4H ABHD3 HACD1 SF3B3 RHOQ DCN PPIC CDK17 EPHX1 BARD1 MPC2 RPS6KB2 TAGLN COL15A1 MT1E ZNHIT2 CDKN1C SLC38A7 FBN1 MT1X PLEC GPNMB PFKL AZIN1 PIK3R1 TOM1 TRHDE BCL6 H2BC15 CTNNAL1 FN1 TUBA1A EIF4EBP1 TMEM97 HMGN1 C1R PIK3R3 PER3 FBLN1 KLF10 STXBP2 ATP1A2 ALDH1A1 ST6GALNAC2 PLAG1 MBNL1 PLA2G4C LPP PRPF3 FSTL1 AKAP13

Column: 43856_2025_1362_MOESM4_ESM.xlsx-Cellular_Senescence-symbol
Genes (523): IRAG1 BSDC1 HEG1 GADD45A NUAK1 TIMP3 TMBIM1 USP53 PSG5 ASAH1 CD163L1 TSPAN11 P3H2 MARCHF2 ATP6V1G1 ATP2B4 MCOLN1 ARHGEF37 TMEM9B PIK3R3 IFIT3 FN1 SAMD9L ISG15 FAM219A CCND1 SARAF ZNF610 PRRG1 PIK3IP1 APOL2 GABARAPL1 GPR155 RAI14 IFIH1 PLXNA3 SQOR DUSP3 TMEM59 FAM43A ABHD4 OSTM1 CD81 ATG4A SLC20A2 ADIPOR1 WNT5A DDB2 MFSD11 TGOLN2 AOX1 MANBA TSC22D1 SERPINI1 NAP1L3 PAMR1 COQ10B ZMAT3 SLC1A1 FANK1 ATP6V0C TMEM217 WFS1 RRM2B OTUD1 TPM2 KLHL24 LIPA TM2D1 TMEM45A MASP1 SGSH FNDC4 FZD8 SELENOM IGFBP3 NXPE3 STYK1 FBXO32 SLC25A20 TMEM35A VKORC1 SEMA3C GPC1 KCNMB4 H4C8 KCNJ2 TMEM127 MX1 SYT1 LPCAT2 TNFSF10 CDC50A TUBG2 AMPD3 SAMD9 ATOSB ISCU TIGAR SLC46A3 NPDC1 CLN8 OGFRL1 SVIL DYNLRB2 H1-2 IFI6 C1orf198 GBA1 CREBRF NDRG1 IGIP FUCA1 ITPRIPL2 SERINC2 MAP1LC3B ARMC9 FGF2 GRN ARRDC4 PLAAT4 JMY GOLGB1 DGKA FLNC ARMCX3 POSTN DAGLB KCTD16 OPTN ATP6AP1 GALNT5 TVP23B RETSAT SLC43A2 IGF2R SYNGR2 CTSB SAT1 ANKRD29 EDN1 TCTN3 COX7A1 LAMC1 LRP1 SYNGR1 ZNFX1 GPR137B TRIM22 MAN2B2 DNASE1L1 ARF4 DUSP10 HAGH SLC17A5 LOX TNFRSF10B UCHL1 HDAC9 AK3 REEP5 KRTAP1-5 EFEMP1 SLC16A3 SHC4 LMBRD2 FRMD6 BPGM LRP10 ELL2 MAMDC2 APH1B NAP1L5 IFITM3 EPHA4 MYLK TBC1D9 MPC2 MRAS ADAM23 L1CAM CPQ GNPTG NRBP2 PLOD2 CTSF PLPP4 MGARP PGAP3 CTSZ CDH10 MXRA7 NCSTN CERCAM CITED2 FHL1 SAMD12 SH3PXD2A DHRS3 UBE2H UBR3 ARHGAP29 RRAS TIMP2 CNN1 C3 DDAH1 GDF15 ATOSA CCDC9B LOXL2 NPC2 CYB5R1 ZFYVE1 DAB2 MYOZ2 FAXDC2 CYB5D2 ICAM1 RIOK3 PHTF2 TGFB2 TBC1D19 LMCD1 BLCAP TMTC1 ATP6V0E1 ZFAND5 CTSA CPPED1 PODXL SCD5 LMOD1 ITGA2 LRRN3 TNFRSF21 INA DPYSL4 IGFBP7 GASK1B COL8A1 CHPF2 SLC31A2 DUSP6 H2BC12 RBM24 ANGPTL4 CRYL1 RAB40B TPM1 PAPSS2 KIAA0930 PIGZ TANGO2 AKR1B1 TGM2 SULF1 RAB6B COBLL1 PINK1 PSTPIP2 CNNM2 GPER1 SOX4 MANSC1 TPRG1L CXCL10 MAN1B1 ANGPT1 CYSTM1 EMC7 MDM2 DNAI3 PLXDC2 MCFD2 PCDHB16 PRPS1 PGM2L1 TMEM131 COXFA4L3 SIPA1L1 AHNAK2 PRAF2 DNER H2BC21 SELENOW ANTXR1 PLEKHA1 ARL15 GPNMB MLLT11 FTH1 PDCD1LG2 MAST3 CREG1 RNF103 PSG7 KCTD4 CDKN2A MMP12 TAPBP KIAA1191 GLRX STS LINGO2 CD36 DNAAF11 APLP1 ULBP2 SLC25A45 PLA2G4C SPATA18 NEXN LAMB2 RAB11FIP5 DNAJB9 EDEM2 VPS41 CBX7 PLAT CMYA5 SLFN12 WDR26 GLMP PTPRM STC1 PLCB4 MXI1 SMPD1 ENC1 TLR3 CTSD H2BC5 CDKN1A TOB1 C11orf96 CCNG1 IGFBP5 MMP3 PCNX1 CRYAB CDKN2B PDK2 TSPAN13 TXNIP ATP6AP2 CLIP3 SAMTOR PPP1R3C ACYP2 ATP6V1A HTRA1 ATP10D ITGB5 FBXL20 LRP12 TANC1 RIGI RHOU PSG1 IFIT1 PGRMC2 SNPH POMGNT1 SORT1 EPAS1 MARCHF4 ANXA4 MFGE8 ARHGEF3 PCDHB2 MXD4 DHRS1 STAT1 SLC9A7 PSG2 SLC25A4 DIO2 HHAT TP53INP1 ZBTB20 ITM2B INPP5D PAM BTC GDE1 PREPL STC2 FOLR3 CAV2 NCKAP5 CALD1 PSG4 ADAMTS5 SULF2 SCG2 BAIAP2L1 GLB1 SPARC GM2A GINM1 SLC44A2 TNFRSF10D PRSS23 MEST FAT1 CALCOCO1 PSG6 DPP4 TM7SF3 RIN2 PEA15 FILIP1L SERINC3 GAS6 P4HA2 ADAM19 GRINA CYB561A3 P2RX5 ORMDL3 ANKRD1 RHBDD2 PRNP PLOD1 DCBLD1 TAP1 CYFIP2 DRAM1 DNAJB4 SCUBE3 RNF11 AHCYL2 PCYOX1 SLC35F5 IPO13 SUGCT TRPV2 MFSD1 ATP6V0D1 SIL1 TAF13 SP110 PLA2G15 ANO10 H2AC6 IFIT2 SESN1 TMEM47 PLSCR4 TMEM178B ZNF582 IDS IFI27 DHRS7 FRY HEXB C5orf46 RIMS1 LIMCH1 GABARAP SGIP1 GLS HERC6 SERINC1 RND3 SERPINB2 LUM C19orf18 THBS1 PERP PCDHB8 MAP3K7CL PRICKLE2 ETV7 NTN4 SEMA6A CYP2U1 DKK3 GFPT1 CCND2 ITFG1 ZBTB4 HSPB8 NABP1 FBXO6 APP NBEAL1 PCDH10 CLDN1 BRI3 CCN2 LRPAP1 PNRC1 KIF3C OPN3 WDR47 LACC1 DDA1 TMEM106B FNDC3B CAP2 PIP4K2C F3 YPEL5 CAVIN4 ITGAV ABCA3 KCNN2 VAMP2 PSG9 BTG2 SMURF2 HLA-B MAPRE3 CPA4 EDIL3 FAS PTPRK ATP6V0A4 NIPAL3 DYNLT3 STX12

Column: 43856_2025_1362_MOESM5_ESM.xlsx-FN_Gene_info_analysis-Unnamed_3
Genes (1470): SLC16A9 NQO2 KCNS3 MRC2 BACE1 AIF1 RPL15 CNPY4 S100A10 NDRG3 GBP1 ABCA8 MAN2B2 ERAL1 STMN1 NGDN SAMM50 CCDC28B PCSK6 BABAM2 FCER1G NOP10 RERGL RASL12 THBS4 LMO2 WASF2 SAMHD1 MRPL51 PLXNB1 MGST2 OST4 SERPING1 MRPL14 ATP5F1A TOMM40L SIRT5 SIPA1L2 CSRP1 PIK3C2B CYBRD1 RETREG2 MANSC1 UCHL1 ICAM3 GNPDA1 FAM174B IMP4 EPHX2 B4GALT5 MYH10 INTS12 OSMR SH3BP5 CDC42BPA EMC4 CYB5R1 COQ6 TRAPPC2L BAZ1B FSTL1 KCTD10 LIN7B ITIH5 C1R OAZ2 MRGPRF POLR2I NDUFAF8 DET1 SPRY2 PRCP ACTR3B NDUFS4 TAP1 AMBRA1 CFL1 MRPL43 KAT6B UBXN1 HDAC1 BTN3A3 CNPY3 KMT2A HMBOX1 EHMT2 CFH ATP2B4 PUS3 SUCLG1 HLA-E CYP26B1 PRKRIP1 FOXC1 ZDHHC4 PARK7 SHFL LAPTM5 CASC3 CASP6 DCTN3 NSFL1C NRSN2 NOL7 DLG4 NUDT7 GIMAP6 OTUB1 KIZ RPL31 MLKL A2M CZIB GALNT11 TMEM266 COQ2 MFAP5 BNIP1 FKBP10 VDAC3 USP39 AGK MYBPH DCAKD AEBP1 FNDC5 ERG COL6A2 SAAL1 TRNAU1AP SRL SF3B5 NCOR1 PSMB6 SNRNP25 STING1 RPL35A SEPTIN4 MFAP4 NDUFA12 AOX1 CDS2 ALDH1A2 MYL2 MYL3 MRPL52 AKAP12 GPX7 TXNL4A NSD2 GPR137 COPG1 ACOT13 BTF3 SPEN ZFYVE26 IST1 PSME1 SPTAN1 NDUFB4 SLC22A17 EI24 CHRNA1 MBOAT7 CWC15 SEC23B NOTCH2 HLA-DRB1 PLAAT4 BACE2 F10 PRRC2C PTRHD1 JAM2 FAF1 DAP CIAPIN1 SMARCA4 GADD45A MYH1 GSTM4 CMTR1 STAT1 TIMMDC1 GFRA1 APOM GSK3A HDDC3 ATP5MC1 PDGFRL APBB1 STX8 RPS16 UTP4 PLCD4 CCDC167 C1RL DPT LPCAT4 NDUFAB1 TGFBI NPR2 ATRN MMP2 SLIRP TAF12 ROBO4 BAX PSMF1 PRKCE RBX1 NRF1 ERI3 GSTZ1 MRPL15 TPI1 PHF23 STYXL1 MYH7 TAGLN2 SMARCD1 OPTN CARNS1 NRIP2 RPS19 PLCE1 GYPC MRPL33 PHETA2 WARS1 DHRS12 APP BLTP3A ESAM CARHSP1 RCSD1 RPL3 AGO1 PPIA AIF1L NDRG2 CAMKK2 PGM1 ANXA2 TUBGCP3 COPS9 SOX7 SF3A3 IPPK PMVK TRIM55 MTHFD1 EFEMP1 DENND2A CHD6 KIF22 CA11 COMMD1 GBP2 UBE2D4 STMN3 CLEC14A NMNAT1 FXYD5 ALG5 ALS2 FBLN2 NENF GAPDH RPL7 TRAPPC14 ELMO1 HMGB2 ALDH1B1 CD74 CLTA MOV10 ACTG2 PPP1R7 PABPN1 BTN3A2 POLR2C ST3GAL5 TPT1 AP1B1 ARFIP2 CILP AKR1B1 MANBA MRPL44 NMNAT3 PRDX5 CHCHD2 CDC42EP3 UBAP2L KLHDC3 NHSL3 STX5 MS4A6A MLX LAMTOR5 SERF2 HSPA8 ASH2L SPRY1 TMED4 DTD1 RNF181 FEZ1 CCNDBP1 MXRA8 MYL11 PIGL TMEM143 MGP PIGU COL4A1 MECR COL14A1 MRM3 PDLIM1 ACOX2 KIRREL1 NDUFB6 TRUB2 SNAPIN SLC39A1 WASHC3 AKAP1 ATXN7L3 SGCA EPAS1 CNN2 OXSM LTBP2 TNNI2 IL17D ATP6V0B COL5A2 GPR157 MINK1 FABP4 LPIN2 RPS21 AP1S1 OXNAD1 KCNIP2 THRSP SAT2 EEF1A1 NUP85 NKAIN1 CAMK1 RHOC XPO6 SGF29 NCAPD3 BCL9 DYNC1I1 PHPT1 JAGN1 ADIPOR2 BAIAP2 FBLN1 DBN1 COPS6 INTS14 MYL6 PLAC9 LAMA4 CADM4 RNASE1 EIF3K TUBB2A EIF3G FBP2 ATP5MC3 SSRP1 BRK1 SLC25A3 SLC25A26 EIF2AK1 UBR4 TMEM273 COX7A2L ETV6 SLC37A4 NDUFA10 COTL1 NDUFAF7 NIT2 ARHGAP32 ATP5MJ NAPA SLCO3A1 CDK5RAP1 UBB SETX SAE1 MYCBP2 IFT57 TIMCC EPHB6 HLA-DQB1 RPL37 ARHGAP31 SLC25A28 NPC2 OLFM1 FBN1 TGFB1I1 PA2G4 MDN1 AK2 ETFB GGA2 AOC3 COL3A1 FBL RPS11 TBC1D16 HIVEP1 GNG5 DMAC1 TPSAB1 SEC24C IFI35 SSU72 NCAM1 SLC1A4 GPR107 RALGAPA2 CAPZB CCN5 SCN4A PRMT5 COX10 CATSPER3 SNW1 U2AF2 CALR CACNA2D3 CD53 C15orf40 CHCHD7 ARHGAP33 KCNAB2 ABR SDF2 CD34 COMMD9 MAD2L2 PGAP2 CLIC1 PTDSS1 CENATAC ARPC2 APH1A UQCRC2 ATP6V1E1 CCDC69 C1QC RPL4 MRPL9 ACO2 ERCC1 RRBP1 PKP4 TPGS2 MRPS9 PFDN6 ZNF691 IPO9 BUD13 MYLK GALM TRIR MRRF C3 PSMB4 UBE4B TRIM69 RPL36 DDOST ACAT2 GPT2 SYT11 TPM1 GSN GON4L ELMO2 RPP25L GMPR2 EFTUD2 SF3B2 ELAC2 FBXL7 BATF2 MSRB2 RP9 EP300 MYOM1 PPP1R18 ZNF462 GUCA1B TASP1 ERCC5 NIPSNAP1 SNRPD2 TUFT1 ENC1 TMEM14A COX19 ACAA1 HMCES TSPAN14 VPS13B POLR2J MYOF ALKBH3 EFL1 RAB32 P4HB NCOA1 PSPC1 IP6K1 NDN PEF1 FYN ENO2 APOL3 NSMCE1 AGAP2 EMP3 MRPL18 ZNF251 NCOA5 RTF2 SLIT3 METTL3 YARS1 DYNLL2 PLD3 CASP4 MMRN2 MYOZ1 PLEKHB1 DBI TIMM8B DHRS7C HINT2 SNF8 NDRG1 PPIE EIF2B3 HID1 CD44 NLGN2 SURF1 CKAP5 ADSL DMAC2 RFTN1 STOML2 RWDD2B PPIB IFI27 PRUNE2 COXFA4 HDAC3 RBM45 SDHB CIART MGST3 TTC1 RNF41 COX5A COQ3 TNPO2 PPP1R9B NDUFB3 TMEM11 FAM162A TMEM176A PRMT2IP NRGN SETD5 GPSM2 RPS29 GOLGA1 TESK2 NDUFS6 IFI6 STAC3 ZEB2 DDX31 C2orf68 ARHGAP44 UBA52 SUPT16H SP140L MRAS HEG1 CSRP2 ACTA2 SEPTIN8 COL1A2 MX2 KARS1 TOMM7 ZNF423 RACK1 COX5B BBS2 EPDR1 MICU1 SOBP VPS33B ANXA1 KMT2E MAPKAPK5 CHCHD5 ZNF32 FIS1 CD248 AGAP3 SP100 EPB41L1 PARP1 PIGH ATP5PD ADAR CPE TP53I3 MYORG GPX4 ARL8A MARK2 LGALS9 EHD2 MYBPC2 EXOSC10 PEAK1 DENND11 HERC1 MDH1 POLDIP2 SMAP2 RPS9 FSD2 YWHAH CMTM3 RPL27A UQCC1 CCDC93 RPL18 IFT52 MED1 URM1 PEBP4 GRHPR CSNK1G1 PHB1 PHB2 VIT MVB12A RGS10 FNBP1 KANK2 AMPH LAMC1 RBFOX2 MICOS13 PDPK1 PSMB5 PLIN1 FAM229B NUMBL NDRG4 TOR1A TCF20 MAP6D1 TRAPPC10 CDH5 EIF4E2 CLSTN3 MRPL17 USP4 RPS15A SYNGAP1 RPS3 ZNF425 MCEE PXDN ADCY1 GREM2 MRPL40 TRAFD1 HLA-B MRPS22 EDF1 CD63 KMT5A EIF3D IQSEC1 PTGFRN ARMH3 C1S RNF10 PIP4K2C SCARA5 ENO1 TUBA1A NDUFS2 NDUFA2 PSME3 SIN3A CHCHD1 FOLR2 HLA-DPB1 TSPAN18 FIBIN CACNB1 IGFBP5 PARP14 RABGGTA MACROH2A2 PRPF19 CTSK EIF3B RPS24 NELFE C2CD2L UQCRQ MIF4GD CTSL ATP5PB TUBB6 LRP4 FAU RPL22L1 KIF3B TIMP3 POLR3D PCCB MED13L ISLR COPG2 PLAAT1 ATP5IF1 COLEC12 ACOT7 STN1 MRPL16 HDGF LCP1 COPZ1 COL12A1 SLC25A12 ASH1L LRRN4CL TMSB10 CAMK2A SLC25A11 PSMA5 GRINA PARP2 MED8 NUSAP1 TMEM138 SUPT4H1 NAA40 PLTP FST UQCRB NEURL1B PDHB PPIF COL1A1 C19orf18 APOBEC2 SLC41A1 EDN1 SLC9A1 SQOR QPRT ARHGAP10 SH3PXD2B TRIO TRIM56 DELE1 NT5C RASL11A SVEP1 DTX3L SDHAF4 INSYN1 AP3S2 EMP1 S100A11 LCMT1 HIP1 PSMB9 PYM1 LYVE1 XPO7 NAA38 NEK6 PARVA LAMA2 RPL23 MRPS18B CPXM2 SIRT3 DDIT3 C9orf78 DENND5A C1QBP USF1 VPS25 MCCC2 MRPS11 MRPL22 COMMD7 MRPL10 QARS1 ADCY5 MRPS7 WDR59 INKA2 EHD4 COPA EIF3F TXN2 TRIM3 MED19 SLC25A4 GPD1 FITM1 CMC2 GSTK1 PHF21A UROD PTPN9 POLR1E NTPCR SFXN4 CFAP36 FDPS ZNF740 TNRC6A ARL3 DNPH1 SARS1 ZNF385A SLC1A3 ITPR1 AKR7A2 DECR1 USP5 ZNF609 EARS2 HIVEP2 EBF2 IRF1 SIGLEC1 LOXL2 MRPL36 FAHD2A PCBD1 PCDH1 TNNC2 PYGM DCTPP1 ATP5MC2 NFS1 SPOCK2 PARP9 MAP1A PDGFRA RPL14 MRPL24 TIMM10 PLXDC1 ING4 ACSL5 POP7 PKM PPIC DNAJC7 ATP6V1F ACLY DOCK3 BCAS3 LSM2 VASP RXRG CASP7 THRA PRR3 MPDU1 UBE2Q1 IK TUBA1B CDKN1A AQP3 UIMC1 COQ10A LRBA COL6A3 WIPF1 IDH3B NDUFV1 RNF121 MRPS15 TYROBP STIM1 RNF214 COX7C EPB41L3 PI16 NFU1 FBLN5 VPS13D TUBB DDB1 CLNS1A UQCC5 MTFR1L TMEM186 KAT6A FBXL19 RAB3A ENO3 PPP2R5B CNN1 POSTN MRPS33 NDUFA8 CAPRIN2 TRAPPC3 EML1 RPS6 TNNT1 IGFBP7 ZNF318 MPI CMIP ARHGDIB LOXL1 SNRPF PARP12 GOT1 RPL37A NOD1 TEAD2 HNRNPL LHFPL6 CDK5RAP3 CORO2B SMYD3 DAP3 SSH2 CHD4 PRMT2 NCALD LAP3 ZNF211 PPARA PPME1 TPM3 RBPMS SPRYD3 FGGY IGFBP4 MGST1 PSMD13 CHD3 IFITM2 ISCU TGFBR2 DDR2 PRUNE1 MANF TRIM21 MRPS18C SETD2 APLP2 STAT2 NDUFC1 OS9 EIF3I MDH2 MYD88 DCTN2 OVGP1 MACROH2A1 NDUFA6 TNNC1 RFC2 MIPEP NDUFS3 VPS72 ABL2 MYOZ3 CHST1 YIPF1 NID2 FUCA1 PRKAG1 ATP9A DIO2 PRELP NDUFAF5 COX4I1 SSR2 GLRX5 ITGA5 TP53BP2 ATP2A2 ELOB MYL12B STXBP1 ACYP1 CSF1R MKKS SMTNL2 PKP1 ETV5 NMI MYO1E GNAI2 ATP5F1B MTX2 TIMP2 RPS14 MALSU1 ITGAE ELOF1 LAMTOR2 PPM1G GRPEL1 RECK YARS2 PTGR1 RPLP2 TRAM2 PI4KA LARS2 ATP5ME ATP5MG SAP18 CAMKK1 ADGRA2 PTPRA CNRIP1 TMEM258 MCM3 PSMB7 ERC1 ALDOA CAMK2N1 KRT10 PSMG1 KDM1A CTNNBL1 RAB8A RPS27A CLSTN1 AK1 RNF7 CDK5 KANSL1 SFXN3 SPTBN1 MKRN1 ISCA2 AFG3L2 ACAD8 PODN CFI RPL8 CPT2 MRPL13 PHLPP1 AIMP2 NAV2 MRPS23 ADH1C SNU13 TRRAP FH RPL28 CTSS UFC1 PRADC1 EIF1 ANK1 IAH1 ARHGEF15 ADH1B NID1 MBP UQCRC1 EPB41L2 CCL2 CHCHD3 NHP2 MRPL2 ENPP2 NPR1 AP2M1 UBE2Z CYC1 HAX1 EFCAB7 RTN4IP1 DYNLRB1 TAGLN RRP36 C1QA PRSS23 COX6C DNAJA3 SMOC2 SMG7 ARPC1A SEPTIN5 TMEM18 HCLS1 GIT1 PPARG CLYBL EZR COL15A1 LPXN RAPGEF5 NCS1 COX7A1 SPRYD4 CHD8 HLA-DRA DRG1 ADCY4 CAV3 MAP2K1 TMOD1 BTN3A1 ANKH ARAP3 HTRA1 R3HCC1 RPL11 STAT6 RALGPS1 MTA3 ACTN1 KMT2C CLU IFIT3 BLCAP POFUT1 CASQ1 COX6B1 PDGFRB NDUFB1 DEDD HDDC2 PMM1 TNXB YLPM1 TNNI1 BLVRA RPL12 PCGF1 ECH1 CAVIN1 APOL2 ZNF7 SP110 RANGRF KCTD13 COA3 SERPINB6 ATP5F1C C15orf61 PNKD TRAK1 DCTN5 OLFML3 SLC15A3 ACADVL COQ5 PARP6 MAP3K12 LPCAT3 FNDC4 GAMT NABP2 LDB3 ABHD12 NOC4L C1orf54 KALRN LUM SMIM12 TTYH3 PHF12 TP53I11 GNL2 SPPL3 BECN1 ARNT2 GMFG ATP2A1 GLIPR2 CTSA MYH11 MACF1 FAM53C TNNT3 CRTAP WDR77 PFDN5 KAT5 PRKAG3 TACO1 XPNPEP1 THOC5 STX18 ZFAND2A GNB1 RNF44 NUP93 COPRS S100A4 LETMD1 MARCKSL1 HARS1 R3HDM1 CUTA RNASEH2A DCN ZDHHC7 BST2 PLAGL2 LZTS3 BANF1 CD38 EWSR1 COL5A1 ATP5PF PTK2B SPIDR TMEM106C CHMP2A LNX1 MYLK4 TMEM147 UBA7 ATP8B2 NDUFB9 HJV GBP4 CBL HLA-F ERG28 MPC1 MTA2 EDC3 SDR39U1 HARS2 MYL9 EMC6 ABHD6 TRAPPC1 ECHS1 LGALS3BP SLC35B1 THAP4 DKK3 CLIP3 PPIP5K1 DTX3 LGALS3 LILRB5 CYP27A1 PFKM NDUFA3 CBX6 AAMDC SART1 IMMT COQ9 RPL30 MRPL37 SERPINF1 GUCY1B1 SNRNP35 IMPDH2 FMOD CCDC80 EPHB1 KDM4C NDUFB10 FCHSD2 MRPL46 MRPL27 EPHX1 UQCR10 NIT1 PITPNA MLEC KIAA0040 DLST RTCB MUL1 GOT2 ATP6V0E1 PROCR PLEKHG2 CPQ TRIM32 LSM3 ALAS1 COX7A2 NUDT1 SSBP1 TNFRSF21 RTN2 NDUFS5 TMEM62 ODF2 IFT22 ERGIC3 PRDM4 LBH PPDPFL CMYA5 BOLA3 RPL13A MRPL11 LYZ MFN2 SELENOK CKMT2 VIM RBKS DUSP28 ASCC1 FIBP TNRC6C TKT RPL13 CHMP3 MYH2 PEA15 MTCH1 QRICH1 ABI3BP CCDC136 GATB LAMTOR4 DDX55 NSD1 NCF4 LSP1 ARID1A CCDC51 SNRPC HLA-DMB FLI1 HLA-DPA1 GALNT10 CYFIP2 APIP CUEDC2 ZNF202 TSKU PRPF3 HGSNAT DNM1 BEST3 F13A1 PSMC5 PDSS1 ITM2C SWI5 UBE2L6 SPAG7 NSMF NCBP2AS2 PAF1 CAP1 POLR1D BTN2A1 STK32C TAF10 FN1 NDUFB2 DDIT4L MX1 DSTYK F11R MB PGBD5 APOL1 LTBP1 PCOLCE FGD5 GPHN ATP1B2 FDFT1 B2M NRG4 ATP5F1E C1QB APEX1 TIE1 TMEM176B SNX33 HLA-DQA1 RPL5 SND1 TM9SF4 OXA1L NAXE GABBR1 IDH2 GIGYF2 RPS20 PPL PSMB8 BZW2 KIF2A ATP1A1 H3-3B CNTNAP1 DNAJC11 FBLIM1 PPIH ANKRD17 CHD7 TUB RAD51C MPZL1 CYTH2 RPL38 YY1AP1 RPS23 RIGI MRPL21 CALM3 EGFR EML2 PPP2R5D NRN1 GFPT2 ILF2 SGK1 UFD1 MRPS27 MCAM MARVELD1 NCOA6 ICAM1 SNAPC5 CNOT1 NCDN PDE2A

Column: 43856_2025_1362_MOESM5_ESM.xlsx-FN_Gene_info_analysis-Unnamed_4
Genes (1477): APOL2 BEST3 CATSPER3 TRAM2 IMP4 PPIE EPHX2 GALNT10 DCAKD EFL1 HERC1 FBLN5 DENND11 MICOS13 NABP2 MYOM1 SDHB MT-ND3 HMBOX1 MYLK CDKN1A MRPL36 RHOC MAP6D1 C1RL IFIT3 IFI27 UIMC1 WARS1 GGA2 NSD1 CHCHD2 DYNLRB1 SND1 PFDN5 TAGLN APOL1 DDX31 LAMTOR2 NDUFS2 ALDH1A2 MYCBP2 LAMTOR4 LOXL2 NAV2 DCN ATP6V0B IP6K1 SLC25A3 CKAP5 RNASEH2A MYH2 DELE1 AOX1 ACAA1 CYBRD1 SSRP1 HLA-DQA1 ZNF423 MTX2 DTX3 PSME1 C1QBP DNM1 MBOAT7 GPR137 NCF4 YWHAH OS9 IMPDH2 LSM3 ELOF1 SUPT4H1 SLC25A26 RBPMS CTSL YIPF1 SSH2 RPS21 LPIN2 LAP3 CHD8 ACAT2 MRM3 PI4KA ATRN LGALS9 GALNT11 IGFBP7 AK1 RAD51C SLC25A28 TMEM273 SCNM1 ASCC1 EIF1 COQ3 CCDC167 GFPT2 EPB41L1 PA2G4 SLC25A12 ISCU OVGP1 APP CYP27A1 NSMF ERGIC3 ZNF32 MACROH2A1 SNRPF TCF20 LYZ ATP5F1B SOBP LAMTOR5 LBH KMT2C UFD1 NSMCE1 NUMBL HSPA8 SNRPD2 MGST3 SLC1A3 MPC1 SSR2 KLHDC3 PITPNA NGDN TMEM258 KAT6A EBF2 TRIO CD44 CTSS SMTNL2 C3 PIP4K2C EMC6 FBXL19 TPT1 TNRC6A RPS14 ERAL1 ATP5MC3 LTBP1 BST2 KAT5 CBL LCMT1 MIF4GD APOM PRDM4 RPL13A GBP4 RERGL UQCRC2 KDM1A MRPS11 SCARA5 VPS33B TIMCC STMN1 CSRP1 ATP5MC1 NTPCR C2orf68 TMEM176A BABAM2 ENO3 CTNNBL1 ABHD6 ZNF211 TP53BP2 MCM3 AKAP12 PSMB8 TRAPPC3 ETFB AQP3 CFH INTS14 BATF2 PYM1 SPOCK2 RPL28 LZTS3 PTK2B SAMHD1 CCDC51 NOC4L TNNC1 RPS19 ACO2 GMPR2 SMG7 TMEM11 USP4 MRPS22 CYFIP2 PPP1R7 SNW1 CHRNA1 FGGY ETV6 R3HDM1 MYL12B TNFRSF21 MED13L UQCRB PARP14 AGAP2 HLA-DQB1 ITGA5 ENO1 KMT2E BTF3 QARS1 ZFAND2A ARFIP2 AIMP2 MYOZ3 PLD3 OST4 LAPTM5 PHPT1 MRPS27 FNDC5 EWSR1 CIART PFDN6 NHP2 TSPAN18 TSKU RPL30 CSRP2 TUBA1A UBE2L6 NPR2 ZFYVE26 GOT1 FDFT1 SAE1 TNXB ZNF609 PYGM NEK6 GUCA1B COPA MRPL43 DDIT4L RPL18 ZNF385A SGCA BBS2 SDR39U1 UQCRC1 CYB5R1 IRF1 C1QA NFU1 PSME3 MSRB2 MLKL JAM2 ERG S100A11 EDF1 NDUFC1 EHD4 MT-ND5 DTX3L BAX MFAP5 CPE MVB12A SETD5 CADM4 GPT2 TMEM62 HLA-DRA GREM2 KDM4C COX5A CCNDBP1 LETMD1 PDHB ICAM3 NDUFB1 KIF22 PTDSS1 DEDD PTPRA ANK1 TIMM8B C1QC PPIP5K1 ADGRA2 MRPL10 COL1A2 ARHGAP32 ENC1 NDUFB6 FBP2 PSMB9 CDS2 ATP5MG THRA BLCAP BCL9 SPIDR BTN3A3 GLIPR2 COX6C COX7A1 CNRIP1 AKR7A2 MARCKSL1 PRMT2IP MRPL46 GPX4 UTP4 BANF1 XPNPEP1 ADH1C SGF29 PDLIM1 RALGPS1 POLR1E ZNF425 SHFL CHD7 FOLR2 TMEM186 TIMP3 FKBP10 UBA52 PNKD ZNF740 DDIT3 F13A1 COL3A1 COQ6 PDE2A CLEC14A S100A10 PPP1R18 TM9SF4 ENO2 CSF1R TAF12 NRGN LRRN4CL CYP26B1 TPM3 HTRA1 NDUFS4 PSPC1 UBB TRAK1 INSYN1 MARK2 EDC3 SLC1A4 IQSEC1 SGK1 RPL7 SAP18 GIGYF2 EML1 TUBB6 RPL37A UQCC5 DKK3 ACOT7 PSMC5 COL14A1 TIMM10 ADCY4 NDUFB10 APIP SMARCD1 PARP9 PCBD1 ICAM1 CACNA2D3 ALAS1 ZNF251 COL12A1 RXRG PCCB TTYH3 PAF1 ATP5IF1 BLTP3A PHLPP1 MAD2L2 KRT10 KALRN EFTUD2 EFCAB7 RPS11 TNPO2 PABPN1 PRCP PGBD5 SOX7 PSMD13 ACTA2 TMEM266 U2AF2 KCNS3 EIF3D SNRNP25 NCALD TRIM32 ANKRD17 MRPL17 COX19 RAPGEF5 SUCLG1 DOCK3 POLR2I SLC25A4 SDF2 RNASE1 ALG5 COPS9 KANSL1 MYO1E PPIB GPSM2 FSD2 ZNF318 COQ5 MYBPC2 MLEC TRAPPC1 MCEE GIMAP6 TGFBR2 SNRNP35 ISCA2 GOLGA1 FN1 LAMC1 RTCB PMM1 TRAFD1 RASL11A PKM NCAPD3 PTGFRN R3HCC1 CHMP3 FCHSD2 SNX33 AOC3 FAM162A EMP3 MTHFD1 ERCC1 AIF1 STOML2 FEZ1 COXFA4 IFITM2 PEF1 NDUFS6 GIT1 GRHPR DYNLL2 CDK5RAP1 TRUB2 ZNF7 MLX TUB GRPEL1 NUDT1 ATP5MC2 RPS29 UBAP2L POSTN ARID1A SCN4A MGST2 CLU MDH2 PPIC SLC22A17 NDUFA10 COX7A2 IMMT RAB32 RECK RPL3 STX8 PHB2 PPARG B4GALT5 RPL8 MCCC2 NCBP2AS2 TASP1 TYROBP MYBPH MALSU1 GYPC RPL14 ATP8B2 TP53I3 PLAC9 FAM53C GOT2 SPEN COX7A2L MYORG SEC23B IDH3B TMSB10 PLIN1 PRMT5 CHCHD7 NRG4 AAMDC SPRYD4 POLR2J PCSK6 COX6B1 TOMM7 CDH5 NSFL1C CNOT1 CORO2B ING4 ZEB2 CUTA RANGRF CHCHD3 STX5 BCAS3 KCNAB2 RP9 CHD4 CAMK2A PRPF19 PHF23 NCS1 SETX MRPL14 FUCA1 SLIRP PRKCE NUSAP1 TOR1A EP300 MRPS23 GSK3A STN1 TAP1 EIF3G CYC1 PFKM COPRS SIPA1L2 TNNC2 RPS24 NENF CRTAP CUEDC2 MAP1A A2M PEAK1 VIM IFT22 SEPTIN8 EEF1A1 CCDC136 ANXA1 NDRG4 PLAGL2 TMEM176B TUBB NCDN TRRAP PIGL STK32C APLP2 MPZL1 TRIM3 NUDT7 TBC1D7 IFI35 CILP ABI3BP BAIAP2 SH3PXD2B SIGLEC1 FIS1 SEPTIN4 AEBP1 CKMT2 RPL23 NSD2 C9orf78 HLA-DMB DHRS12 EPHX1 HLA-E PRUNE1 TRNAU1AP PRSS23 BUD13 CLIC1 CAVIN1 SPAG7 PPME1 KANK2 SF3A3 NDUFS5 APH1A DAP BOLA3 P4HB CCDC93 FABP4 NLGN2 AGO1 GPR157 UBE2Z PRPF3 ZDHHC7 RPS20 STIM1 PRR3 PTPN9 SERPINB6 SPPL3 AP1B1 ABL2 STAC3 THOC5 PLTP RIGI TRIM56 MAN2B2 CASP6 ATP5PB NCOA6 FCER1G AFG3L2 ELOB ATP6V1E1 GSN ALS2 ARMH3 CAP1 TUBGCP3 VIT FBL LCP1 RNF121 OXNAD1 CASC3 DAP3 MT-ND2 GBP2 LHFPL6 TRAPPC10 SLC39A1 CAMK2N1 COMMD9 PPP2R5B PSMG1 MS4A6A TUBA1B PRRC2C LARS2 MTA2 DPT CAV3 SPRY1 ITGAE CNPY4 EIF3B MRPL13 ATP6V0E1 CTSK CENATAC TNNT3 SRL GPHN F11R FNDC4 SLC16A9 SLC9A1 CAPRIN2 PPM1G ARHGAP44 PDSS1 ADAR C1R SMAP2 CASP4 CALR MKKS RPL36 PRMT2 SERPING1 FXYD5 OSMR MED1 YARS2 ATP6V1F SUPT16H UBE2Q1 KIZ MYOZ1 NCOR1 CHD6 NOTCH2 NDUFB2 PI16 GSTM4 SF3B5 IL17D ACADVL HMGB2 CMYA5 NELFE TEAD2 ACLY ACOX2 MANF PRDX5 MRPL2 CAPZB RBX1 MXRA8 CLYBL CSNK1G1 PARVA ARPC1A NDUFB9 TPM1 SART1 JAGN1 PSMF1 RPLP2 UBE4B COX4I1 ELMO1 CCDC28B KAT6B PLEKHG2 LMO2 SELENOK CNTNAP1 MX2 CNPY3 MINK1 APEX1 DIO2 MPI GSTK1 PCGF1 BRK1 SF3B2 METTL3 RFC2 ZNF462 TAF10 RCSD1 VPS72 DDOST PLXNB1 SLC41A1 POFUT1 UROD RTF2 TNNI2 PDPK1 SERPINF1 PARP1 AMBRA1 RTN2 INTS12 ISLR ARHGEF15 MRPS33 CDC42EP3 GAMT ATP1B2 CPT2 YARS1 TRIM69 MUL1 UCHL1 YLPM1 HNRNPL PARK7 RPL5 NPR1 DNAJA3 NDUFV1 COMMD7 PHB1 DBI NAA38 EIF3I IST1 UBR4 NDUFA6 IFT57 ELMO2 EARS2 GAPDH PIK3C2B EI24 RNF181 CALM3 ATP2B4 PLAAT4 FAF1 HLA-F VDAC3 HLA-DRB1 NDRG2 NAXE HLA-DPB1 FAM174B PDGFRL BZW2 TTC1 MRRF C15orf40 MRPL22 ACTN1 MRC2 LYVE1 CARHSP1 RPS23 COL4A1 NAA40 MBP SNAPC5 MAP2K1 HCLS1 SMOC2 MDN1 POLR3D PDGFRB SLCO3A1 IK MRPS18C LIN7B EMC4 FSTL1 SNAPIN FGD5 IGFBP5 COL15A1 LPCAT4 PROCR TMEM106C UQCRQ GNAI2 DMAC1 TXN2 NOD1 DDR2 FMOD NIPSNAP1 AGK INKA2 USF1 RPS27A CASP7 LGALS3 ARAP3 MOV10 STMN3 YY1AP1 CMTR1 MRPS9 RPL15 FBN1 MIPEP UBE2D4 C2CD2L PLAAT1 NUP93 TNNT1 SAT2 TPI1 RPL11 RTN4IP1 MRPS7 MRPL27 FAM229B MX1 MRPL18 CAMKK1 NMNAT1 ABCA8 GALM PKP4 PRKRIP1 FIBP XPO7 RPS3 DRG1 COPZ1 TGFBI EPDR1 EIF4E2 URM1 B2M EPHB6 PRADC1 TACO1 FYN SPRY2 DCTPP1 COX10 PLCE1 IDH2 ATP5F1A ITM2C ADSL SYNGAP1 TPSAB1 SLIT3 C1S RAB3A FBLN1 CLNS1A GSTZ1 CAMKK2 ABR ERG28 OPTN HMCES PHF21A PPDPFL ZNF691 RRBP1 NDUFA8 DTD1 TMOD1 GBP1 EPB41L2 SARS1 AGAP3 DLST NDUFB4 OXSM TUFT1 CD34 MYH10 ATXN7L3 CHST1 GMFG ARHGDIB TNNI1 DENND2A IAH1 SNF8 TNRC6C MTFR1L IPPK MAP3K12 RPL12 MCAM HARS1 HDDC2 RNF7 EZR ATP5ME SAMM50 TXNL4A PIGH ILF2 MACF1 KCTD13 PEBP4 VPS13D ARHGAP33 CNN1 MYD88 AKR1B1 SPTAN1 WASHC3 COQ2 STYXL1 MT-CO2 S100A4 SLC15A3 ZNF202 C15orf61 ASH2L OLFM1 NKAIN1 PRELP PGAP2 TUBB2A ATP2A1 PTRHD1 NID2 NDN MYH11 RNF44 XPO6 POP7 DECR1 NDUFAF5 MARVELD1 MYLK4 LAMA4 ARL8A SLC25A11 COMMD1 SNU13 ACOT13 KCTD10 MYOF DNPH1 MYL3 ELAC2 CLIP3 CMTM3 DENND5A KIF2A HLA-DPA1 MFAP4 SVEP1 MANBA TRAPPC14 ESAM CHMP2A PSMB7 RPS16 AIF1L TESK2 COQ10A NRN1 ACSL5 MRPL52 SWI5 ENPP2 COL6A3 PMVK IFT52 HEG1 CDK5 CLSTN1 SEC24C SQOR SEPTIN5 RBFOX2 GLRX5 NIT2 RFTN1 MRPL51 MFN2 MRPL21 PXDN RPL27A NAPA DUSP28 APOL3 BECN1 HDDC3 DCTN5 USP5 NEURL1B MRPL44 LRBA ACTG2 RPS15A TGFB1I1 GATB MKRN1 AK2 CMC2 TP53I11 PODN SSBP1 CPXM2 UQCC1 HDGF CHCHD1 TMEM147 MRPL16 ARPC2 SERF2 PRKAG3 RGS10 ARHGAP31 TMED4 SP140L RACK1 PTGR1 MYH7 ALKBH3 FBXL7 NOP10 ALDH1B1 HINT2 PKP1 MED8 MRAS MYL9 FAHD2A QPRT VPS13B DHRS7C GNPDA1 LTBP2 ANXA2 SETD2 USP39 CLSTN3 PCDH1 CFAP36 TMEM14A GPX7 ABHD12 THBS4 PSMB5 TOMM40L LUM KMT5A LILRB5 MICU1 KCNIP2 COL5A2 BAZ1B MANSC1 OLFML3 RPL35A HARS2 PIGU ARL3 MRPL15 RBKS ALDOA MRPS15 F10 SP100 COA3 ITIH5 EML2 KIRREL1 MRPL9 ZDHHC4 BTN3A1 GON4L ROBO4 FBLIM1 SIRT5 PCOLCE TRAPPC2L PPL LRP4 CLTA RPL4 POLR2C TRIM55 MRPL11 SMIM12 RWDD2B STAT1 PDGFRA MMRN2 MYL11 DMAC2 IPO9 ECHS1 POLDIP2 BTN3A2 BTN2A1 NDUFAF8 NDUFAB1 DBN1 SNRPC PHF12 ERC1 ATP5PD AP3S2 NIT1 TIMMDC1 ADIPOR2 LSP1 NRSN2 NT5C MACROH2A2 MPDU1 RPP25L CD53 RPL38 ATP5PF NDRG3 TMEM18 CTSA ERI3 LOXL1 OXA1L GADD45A EPB41L3 CCDC69 CAMK1 POLR1D TMEM138 MYL6 RETREG2 PUS3 KMT2A EMP1 CD248 AP1S1 MRPL33 ATP5F1E EPAS1 NCOA5 EPHB1 GABBR1 CHCHD5 EIF3K CD74 VPS25 NCAM1 CCN5 SIRT3 CDC42BPA FIBIN TIE1 DSTYK CZIB FST PPIH PHETA2 BLVRA MYH1 COPS6 RBM45 SPTBN1 NDUFA2 UBA7 COL6A2 UFC1 ANKH MRPS18B FBLN2 KIAA0040 SMARCA4 ADCY1 ETV5 VASP GPD1 CASQ1 ATP5MJ SURF1 DNAJC11 MT-ND4 RPS6 COX7C NDUFS3 PARP12 COPG2 CBX6 BACE2 NDUFA3 ARHGAP10 HDAC3 STAT2 FITM1 NDUFA12 LNX1 LDB3 GRINA ITPR1 COLEC12 STING1 EIF2B3 RNF10 CCL2 PLEKHB1 TMEM143 ADCY5 COQ9 SFXN3 ARNT2 CPQ OAZ2 HIP1 MGP ACTR3B PEA15 NMNAT3 PARP6 BACE1 CFI SLC37A4 DCTN3 PPIF ECH1 RABGGTA NDUFB3 STAT6 GNL2 RPS9 UBXN1 ATP9A CARNS1 APBB1 MED19 LPXN CMIP TRIM21 HIVEP1 ASH1L APOBEC2 LPCAT3 TPGS2 H3-3B ST3GAL5 CNN2 QRICH1 RRP36 GNB1 EFEMP1 ATP5F1C SLC35B1 MMP2 DET1 DYNC1I1 RNF41 MTCH1 NFS1 PLXDC1 RPL37 NUP85 RPL22L1 HJV SYT11 SPRYD3 NQO2 EIF3F ODF2 EGFR PSMB4 PGM1 SH3BP5 C19orf18 WDR77 PPP2R5D ADH1B HIVEP2 RAB8A RPL13 NDUFAF7 CD63 EHD2 LGALS3BP PARP2 CIAPIN1 NRIP2 CHD3 SP110 NOL7 EHMT2 COTL1 SMYD3 FNBP1 MYL2 TRIR ATP2A2 PLCD4 NMI PSMA5 IFI6 RNF214 DNAJC7 THRSP ACYP1 MRGPRF NID1 DDB1 C1QB MB PSMB6 DCTN2 TSPAN14 RALGAPA2 FLI1 NDRG1 NRF1 LAMA2 C1orf54 CD38 MAPKAPK5 COL5A1 GFRA1 FOXC1 LSM2 PPIA EIF2AK1 SSU72 CFL1 EDN1 TAGLN2 AMPH SIN3A SFXN4 IGFBP4 SAAL1 KIF3B DDX55 MRPL24 MTA3 NCOA1 MECR MRPL37 CWC15 CYTH2 ATP1A1 CDK5RAP3 HGSNAT PPARA NHSL3 HLA-B BNIP1 PPP1R9B WASF2 WIPF1 ERCC5 FH STXBP1 MGST1 SDHAF4 TBC1D16 AKAP1 CA11 ACAD8 HAX1 RASL12 TKT CCDC80 UQCR10 FDPS PRUNE2 RPL31 CACNB1 EXOSC10 NPC2 STX18 TIMP2 GUCY1B1 GNG5 MRPL40 WDR59 AP2M1 HDAC1 COX5B HID1 FAU KARS1 GPR107 OTUB1 COL1A1 DLG4 MDH1 COPG1 PRKAG1 THAP4
